Source: Rummagene, which extracts columns of genes from supplementary tables. Genes are given as human symbols even where the study used another organism, and not in the table's order.

Genes (14): ALDH1A2, CCNA1, CCNB1, GAPDH, HES1, IGF2, MKI67, RB1, TBP, TBX18, TCF21, TNNI3, TP53, WT1
Column: 41467_2025_60934_MOESM1_ESM.pdf-0-Genes

Genes (8): E2F1, FN1, HEY2, MAFF, NPPA, PRDM16, TBX5, YBX3
Column: 41467_2025_60934_MOESM1_ESM.pdf-1-Unnamed_0

Paper: PMC12216149
